Paper: PMC10946909
Source: Rummagene, which extracts columns of genes from supplementary tables. Genes are given as human symbols even where the study used another organism, and not in the table's order.

Column: CHEM-29-0-s001.pdf-6-C16
Genes (6): C2, C4A, C9, C5, C6, C3

Column: CHEM-29-0-s001.pdf-8-C2
Genes (6): C6, C2, C5, C7, C3, C4A

Column: CHEM-29-0-s001.pdf-8-C1; CHEM-29-0-s001.pdf-31-O2; CHEM-29-0-s001.pdf-50-O2
Genes (7): C3, C5, C9, C6, C4A, C2, C7

Column: CHEM-29-0-s001.pdf-8-N1
Genes (6): C9, C7, C4A, C12orf57, C3, C6

Column: CHEM-29-0-s001.pdf-12-O1
Genes (8): C7, C12orf57, C2, C5, C6, C9, C3, C4A

Column: CHEM-29-0-s001.pdf-14-C10
Genes (8): C5, PLAC8, C12orf57, C9, TBL1XR1, C3, C4A, C2

Column: CHEM-29-0-s001.pdf-15-C11
Genes (5): C3, C4A, PLAC8, TBL1XR1, C5

Column: CHEM-29-0-s001.pdf-17-C5
Genes (5): C9, C6, C7, C5, C4A

Column: CHEM-29-0-s001.pdf-17-C4
Genes (6): C4A, C6, C5, C7, C9, C12orf57

Column: CHEM-29-0-s001.pdf-17-C3
Genes (6): C9, C3, C5, C4A, C7, C6

Column: CHEM-29-0-s001.pdf-23-O1; CHEM-29-0-s001.pdf-25-N1
Genes (10): C4A, C5, C2, C9, PLAC8, C3, BBS9, C6, SUPT20H, C7

Column: CHEM-29-0-s001.pdf-23-C17
Genes (12): C4A, TBL1XR1, C5, C7, C2, C6, PLAC8, BBS9, C12orf57, C9, SUPT20H, C3

Column: CHEM-29-0-s001.pdf-25-C1
Genes (10): SUPT20H, C3, C4A, C6, C12orf57, C9, C7, C5, TBL1XR1, C2

Column: CHEM-29-0-s001.pdf-30-C10
Genes (5): C4A, C6, C5, C2, C3

Column: CHEM-29-0-s001.pdf-31-C10
Genes (7): C6, C5, C2, C4A, C12orf57, C9, PLAC8

Column: CHEM-29-0-s001.pdf-31-C11
Genes (7): C3, BBS9, PLAC8, C6, C7, C2, C9

Column: CHEM-29-0-s001.pdf-32-D
Genes (8): C9, C5, C3, BBS9, PLAC8, C7, C6, C4A

Column: CHEM-29-0-s001.pdf-35-C3
Genes (9): TBL1XR1, C4A, C9, C7, NUCLEOLIN, PLAC8, SUPT20H, C6, C5

Column: CHEM-29-0-s001.pdf-38-C20
Genes (12): C4A, TBL1XR1, SUPT20H, PLAC8, C12orf57, C7, C5, C6, C3, C2, C9, NUCLEOLIN

Column: CHEM-29-0-s001.pdf-40-C20
Genes (11): C5, C9, C12orf57, BBS9, C6, PLAC8, C2, SUPT20H, C4A, C7, C3

Column: CHEM-29-0-s001.pdf-40-C21
Genes (10): C12orf57, C7, BBS9, C3, C2, C9, NUCLEOLIN, C6, SUPT20H, TBL1XR1

Column: CHEM-29-0-s001.pdf-41-D_1
Genes (7): C5, C6, C4A, C9, C7, C3, C12orf57

Column: CHEM-29-0-s001.pdf-49-C10; CHEM-29-0-s001.pdf-50-C10
Genes (7): C9, C2, C12orf57, C5, C4A, C3, C6

Column: CHEM-29-0-s001.pdf-49-C7
Genes (7): TBL1XR1, SUPT20H, C12orf57, PLAC8, NUCLEOLIN, BBS9, C9

Column: CHEM-29-0-s001.pdf-50-C11
Genes (6): C12orf57, C5, C6, C2, C7, C9
